Paper: PMC11280020
Gene lists read by software from the paper's tables and supplementary files (Rummagene). Names were converted to human gene symbols, whatever the organism studied; row order is not kept.

Column: main.nxml-Table_1-Abbreviation
Genes (10): ATP5PF, F10, F11, F12, F2, F3, F5, F7, F8, F9
